Gene lists read by software from the paper's tables and supplementary files (Rummagene). Names were converted to human gene symbols, whatever the organism studied; row order is not kept.

Genes (17): DLX5, EOMES, OTX2, TFAP2A, SMAD2, PAX3, SIX1, NANOG, SOX17, SOX2, SOX10, ZIC1, PAX6, GATA3, MSX1, FOXA2, GATA6
Column: pbio.3000081.s031.xlsx-Sheet1-Protein
Caption: Primary antibodies were incubated at 4°C overnight (antibody sources and concentrations are shown in **S3 Table**)  List of antibodies used in this study.(XLSX)  Click here for additional data file

Genes (30): NANOG, MESP1, GDF3, GATA6, SOX9, TBXT, FOXA2, DLX5, GATA4, TAL1, EOMES, NODAL, BMP4, MIXL1, RUNX1, LEFTY1, GATA3, EVX1, OTX2, SOX17, GAPDH, PAX6, SIX1, TFAP2A, MYB, POU5F1, SOX1, HAND1, KDR, SIX3
Column: pbio.3000081.s030.xlsx-Sheet1-GENE_NAME
Caption: the expression of GAPDH as an internal reference. Primer sequences used are provided in **S2 Table**  List of primers used in this study.(XLSX)  Click here for additional data file

Paper: PMC6822778
